Paper: PMC13638618
Gene lists read by software from the paper's tables and supplementary files (Rummagene). Names were converted to human gene symbols, whatever the organism studied; row order is not kept.

Column: Supplementary_File_1.docx-1-Code
Genes (10): C12orf57, C2, C3, C4A, C5, C6, C7, C9, PLAC8, SUPT20H
